Source: Rummagene, which extracts columns of genes from supplementary tables. Genes are given as human symbols even where the study used another organism, and not in the table's order.

Genes (100): BRSK1, BRSK2, BTK, CAMK1, CHEK1, CHEK2, CLK2, CSK, DAPK1, DDR2, DYRK1A, DYRK2, DYRK3, EIF2AK3, ERBB4, GCK, HIPK1, HIPK2, HIPK3, INSR, INSRR, IRAK1, IRAK4, JAK2, KDR, LCK, MAP2K1, MAP2K2, MAP2K6, MAP3K1, MAP3K11, MAP3K5, MAP3K9, MAP4K3, MAP4K5, MAPK1, MAPK10, MAPK15, MAPK3, MAPK7, MAPK8, MAPK9, MAPKAPK2, MAPKAPK3, MAPKAPK5, MARK1, MARK2, MARK3, MARK4, MELK, MINK1, MKNK1, MKNK2, NEK6, NTRK1, NUAK1, OSR1, PAK2, PAK4, PAK5, PAK6, PDGFRA, PDK1, PHKA2, PIM1, PIM2, PIM3, PKD1, PKN2, PLK1, PTK6, RIPK2, RPS6KA1, RPS6KA3, RPS6KA5, RPS6KB1, SGK1, SIK2, SIK3, SRPK1, STK11, STK24, STK26, STK3, STK33, SYK, TBK1, TEK, TESK1, TGFBR1, TLK1, TSSK1B, TTBK1, TTBK2, TTK, ULK1, ULK2, WNK1, YES1, ZAP70
Column: mmc2.xlsx-Dundee-DUNDEE_PANEL_140_kinases
Caption: relations were chosen on the basis of off-target activity in the Dundee selectivity panel (**Table S2**)  Table S2. Mean Percentage Residual Activity Is Shown in the Presence of the Indicated Inhibitors at 1 μM (Dundee) or 0.09 μM (30× the IC50 against MAP4K4; Reaction Biology), Related to Figure 2Values <50% are highlighted (shaded). N.d., not determined

Genes (203): ABL1, AKT1, AKT2, AKT3, ALK, ARAF, AXL, BLK, BMPR2, BRAF, BRSK1, BRSK2, BTK, CAMK4, CAMKK1, CAMKK2, CDC42BPG, CHEK1, CHEK2, CLK1, CLK2, CLK3, CLK4, CSF1R, CSK, CSNK1G2, DAPK1, DAPK2, DCLK1, DCLK2, DDR1, DDR2, DMPK, DSTYK, DYRK1B, DYRK2, DYRK3, DYRK4, EGFR, EPHA1, EPHA2, EPHA3, EPHA4, EPHA5, EPHA6, EPHA7, EPHA8, EPHB1, EPHB2, EPHB3, EPHB4, FER, FGFR1, FGFR2, FGFR3, FGFR4, FGR, FLT3, FYN, GRK1, GRK2, GRK3, GRK4, GRK5, GRK6, GRK7, HCK, HIPK1, HIPK2, HIPK3, HIPK4, IGF1R, INSR, IRAK1, IRAK4, ITK, JAK1, JAK2, JAK3, KSR1, KSR2, LATS1, LATS2, LCK, LIMK1, LIMK2, LRRK2, LYN, MAK, MAP2K1, MAP2K2, MAP2K3, MAP2K4, MAP2K5, MAP2K6, MAP2K7, MAP3K1, MAP3K2, MAP3K21, MAP3K3, MAP3K6, MAPK10, MAPK3, MAPK8, MAPK9, MAPKAPK2, MAPKAPK3, MARK1, MARK3, MARK4, MASTL, MELK, MKNK1, MKNK2, MUSK, MYLK3, MYLK4, MYO3A, NEK1, NEK11, NEK2, NEK3, NEK4, NEK5, NEK6, NEK7, NEK8, NEK9, NIM1K, NLK, NTRK1, NTRK2, NTRK3, PAK1, PAK2, PAK3, PAK4, PAK5, PAK6, PASK, PEAK1, PIM1, PIM2, PIM3, PKMYT1, PLK1, PLK2, PLK3, PRKX, PTK2B, PTK6, RAF1, RET, RIPK2, RIPK3, RIPK4, ROCK1, ROCK2, RPS6KA1, RPS6KA2, RPS6KA3, RPS6KA6, SBK1, SGK1, SGK2, SIK1, SIK2, SIK3, SNRK, SRMS, SRPK1, SRPK2, STK11, STK16, STK26, STK33, SYK, TAOK1, TBK1, TEC, TESK1, TESK2, TGFBR2, TLK1, TLK2, TNIK, TNK1, TNK2, TSSK2, TTBK1, TTBK2, TXK, TYK2, ULK1, ULK2, ULK3, VRK1, VRK2, WEE1, WNK1, WNK2, WNK3, ZAP70
Column: mmc2.xlsx-Reaction_Biology-REACTION_BIOLOGY_PANEL_376_kinases

Paper: PMC6458995
